Source: Rummagene, which extracts columns of genes from supplementary tables. Genes are given as human symbols even where the study used another organism, and not in the table's order.

Genes (83): ABCB8 ACO2 ACYP1 AK3 ANKRD1 ATP1A1 BSG CD63 CD86 CDH13 CENPA CFDP1 COL22A1 DAP DDX5 EPHA1 ERP44 FMC1 FOSL1 G3BP1 G3BP2 GALE GATA3 GFPT1 GLUD1 GPNMB GSTM1 GSTP1 H2AZ1 H3C3 HCFC1R1 HOXB2 HSPD1 IRF8 KCNG3 KHNYN LMO4 LPCAT3 LXN MAF MEIS2 MIF MPC1 MRPL40 MSN NDUFA13 NDUFA6 NDUFB9 NENF NFYC NTRK1 PHLDA1 PPIA PRKAG1 PSMG1 PTPN6 PTTG1 RAB14 RBBP8 RFC2 RPL9 RPS16 RRP12 RTN2 S100G SELENOK SLN SNRPB SNX5 SPC24 SPCS1 SSB SUPV3L1 TAF1D TMCO2 TPST1 TSPAN13 UBC UBE2A UCP3 UQCC5 YWHAB YWHAE
Column: pnas.2322203121.sd15.xlsx-Sheet1-Unnamed_197

Genes (85): ADCY1 ARPC3 ATP1B1 ATP2B4 ATP5MC1 ATP5MG BCAT1 BZW2 CCS CD164 COL23A1 COX7B CRELD2 CST6 CYB5R3 DCTPP1 DPY30 ECH1 EEF1G EIF3F FABP5 FKBP1A FOXD1 GATA4 GNG5 GOT2 GRPEL1 H3C4 HOXB3 HSPA8 HSPB1 HSPE1 IL17RC ITIH1 JUND KCNN3 KRTCAP2 KRTCAP3 LAMTOR5 LEPROT MAL MAT2A MBOAT2 MED14 NDUFA3 NDUFA5 NINJ1 NMRAL1 NPAS2 NTRK2 OSTF1 PAFAH1B1 PHLDA1 PKM PKN2 PPIC PRDX1 PSMB1 PSMD1 PTOV1 RACK1 RAN REEP5 RFC2 RFC3 RPL22L1 RPS11 RRM2 S100A16 SAYSD1 SESN1 SLC66A3 SMPDL3A SNX5 SORT1 SSB STUB1 TMCO1 TPH1 TYROBP UROD WWTR1 XYLT2 YBX1 ZFAND5
Column: pnas.2322203121.sd15.xlsx-Sheet1-Unnamed_198

Genes (83): ALDH2 ALDH9A1 ALDOA AP4B1 ARTN ATP6AP2 ATP6V0A1 BAG1 BCAP31 BET1 C1QTNF12 CCT2 CD24 CD36 CER1 CMTM8 COL24A1 COX17 COX7B CST7 CYB5R3 DDB1 DHCR7 DNAJC19 EIF4EBP1 EMID1 ETHE1 FPR1 GATA5 H3C6 HNRNPAB HOXB6 IFITM3 IL9 JKAMP JUN KCTD13 MAPT MARCKSL1 MID1IP1 MIEN1 MRPL34 NDUFA2 NUDT19 OCA2 PDP1 PFKL PGRMC1 PLEKHF1 POR PRKCSH PSMD14 RBM3 RFC4 RNF151 ROR1 RPL10 RPL12 RPL31 RSRP1 SARAF SOCS2 SPINT2 SQLE SRM SRSF5 SS18L2 ST6GALNAC2 TAGLN2 TALDO1 TFPI2 TJP3 TMBIM4 TMEM147 TMEM59 TRA2B UQCC2 UQCR11 VCP VHL VPS52 WRN XBP1
Column: pnas.2322203121.sd15.xlsx-Sheet1-Unnamed_199

Genes (84): ACSM1 ADCY9 ADD3 AIG1 ALDH6A1 ALDH7A1 ARL6IP5 ATOX1 ATP5IF1 CALM1 CAST CCNA2 CCND1 CCT6A CD47 CD81 CDC50B CHMP2A CIAO2A CISD3 COL25A1 CST8 DEGS1 ENO1 FLRT2 FOSB FPR2 GATA6 GDI2 GLRX3 GMNN GTF2H5 H2AZ2 H3C7 HOMER1 HOXB7 ID2 IDH3G IGF2 IL27RA KCTD18 LAPTM4A LRPAP1 MICB MID1 MRPL33 MT-ND1 MTCH2 MTX2 NAA38 NDUFA1 NDUFB5 NVL OPRD1 PA2G4 PDCL3 PIK3CG PLEKHS1 PPIA PRKDC PSMB6 RBMXL1 RFC5 RGS3 RTN3 S100A10 SALL1 SEC61B SERINC1 SF3B5 SH3BGRL SNRPB SPATA6 SRSF7 TCEAL8 TNRC6A TPI1 TPM4 TXN UBL5 UCP2 WEE1 YPEL3 YWHAB
Column: pnas.2322203121.sd15.xlsx-Sheet1-Unnamed_200

Genes (86): ACTG1 AKAP1 APOD ARL6IP5 BTG2 CAV1 CCDC34 CD74 CHCHD2 CHST4 CKB CKS1B COL26A1 COPE COX7B CST9 CTSL DEK DSTN DYNLT3 DYRK3 EEF1AKMT1 EIF1 EIF5B ELOB FDPS FKBP1A FOXA2 FPR3 GFAP H3C8 HOOK1 HOXB8 HPF1 ITIH1 KCNMB4 KCTD6 LMAN1 LSM4 LTV1 MAP7D1 MAPK7 MLF2 MLLT3 MRPL34 MTDH MTX2 MYL12A NAA38 NDUFA12 NFIX NR3C1 OAT OAZ2 ODF2 PCBP2 PDIA6 PGD RHEB RNF32 RPA1 RPL31 RPL9 RPS10 RPS5 S100A10 S100A13 SAT1 SCARB1 SDHA SEC61G SIX6 SLC25A5 SSNA1 SUCLG2 TRMT112 TYMS TYR UBE2R2 UQCC2 UQCR11 VAMP5 VCP WT1 YWHAH ZNHIT1
Column: pnas.2322203121.sd15.xlsx-Sheet1-Unnamed_201

Genes (75): ARPC1B ATP5PO CCDC107 CHCHD6 CITED1 COL27A1 CORO1B CSTA CYCS DARS1 ECHDC2 EEF2 EMP3 FKBP2 FN1 FOXB1 FYN GDF3 GDI1 GGCX GINM1 GLRX3 GLUD1 GPX3 H3C10 HIGD2A HMGCS1 HOXC4 IER3 KIF18A LAP3 LGALS9 LSM7 MAP2K5 MRPL13 MT-ND3 MYL12B ORC1 OTX1 PFN1 PNKD PPP1CA PRDX4 PRR13 PRXL2B RAC1 RANGRF RHOV ROCK1 ROMO1 RPA1 RPA2 RPP21 RPS28 S100A10 SC5D SGK1 SLC25A12 SLC25A39 SLC38A2 SMPD1 STOM STT3A SUMO3 SYNGR2 THOC7 TMEM167A TSEN34 TSN TSPAN3 UFL1 VCP WBP1 YIF1A ZNF146
Column: pnas.2322203121.sd15.xlsx-Sheet1-Unnamed_202

Genes (69): ACER2 AHSA1 ATAD2 BANF1 BCAP31 BNIP3L CAMTA1 CCNB2 CIAO2A CKB COL28A1 COX6A1 CSTB DAP DCTN3 DPY30 EIF1AD EZR FOXD2 FZD3 GIP GLRX3 GPM6B GPX4 H3C11 HES1 HK2 HNRNPK HOXC5 HSPD1 IER3 IFRD2 KHK KIT MAP2K7 MORF4L2 MSX1 MT-CO1 NDUFA2 NDUFB7 NFE2L3 NOLC1 OTX2 OXA1L PAK1 PEBP1 PRMT1 PSMB10 PSMD6 RFC4 RPA2 RPA3 RPL24 RPS4X S100A11 SCNN1A SCPEP1 SDHB SELENOM SELENOS SIL1 SLC25A11 SPCS2 TEKT2 TMEM97 TPP1 UQCRQ VAPA ZFP36
Column: pnas.2322203121.sd15.xlsx-Sheet1-Unnamed_203

Genes (72): ABRACL ALDH1A1 ANP32A ATP1A1 CAPZA2 CCT2 CKS2 COL2A1 COX5A CSTL1 CTDSP2 CXCL5 DLGAP5 DNAJC5B DRAP1 DUT EEF1G FAHD1 FGFR2 FOXD3 GALNT11 GAP43 GIPR GNAS H3C12 HNRNPC HOXC6 HYPK IGSF5 KIZ LGMN METAP2 MRPL15 MT1A MXD4 NDUFS7 P4HA1 P4HB PAPPA PDHB PGRMC1 PHYH PIN1 PLAAT3 PPA1 PPIA PRR13 PSMA1 PTOV1 QDPR RABAC1 RILPL1 RPL24 RPL27A RPL34 RPL35 RPL9 RPS27A SAT1 SDHB SELENOF SERINC3 SLBP STAT5A SUGT1 SWI5 TFPT THAP12 TMED3 TPM3 TRAPPC1 UBB
Column: pnas.2322203121.sd15.xlsx-Sheet1-Unnamed_204

Genes (71): ACADL ANP32E ATP5MF ATP5PF BRI3BP CCND3 CD47 CDC42 CNPY2 COL3A1 COX7A2 CTSA CTSZ CYB5A DTYMK ECH1 EDEM2 EEF2 EIF3M ENY2 FBXO7 FCER1G FNDC11 FOSL1 FOXD4L4 G3BP2 GADD45G GAS6 GATA4 GJA1 GLUD1 GSTT1 H3C15 HES1 HOXC8 KIF5B KLF16 MPDU1 MRPL33 MT-CO1 MT-ND5 MT1B NDUFB3 NDUFS5 NPC2 OGDH PAICS PAX1 PDCL PLAC8 PRPS2 PSAP PSMA7 RPL35 RPS18 RPS25 RRM2 S100A11 S100A13 SAT1 SDHD SLC3A2 SRSF3 SWI5 TAF6 TDP2 TMEM123 TMEM242 TRA2A TXNL1 UBXN1
Column: pnas.2322203121.sd15.xlsx-Sheet1-Unnamed_205

Genes (71): ACTR3 ADIPOR1 AKAP1 AKR1A1 ATP5MK CAVIN3 CD81 CDC42 CHCHD3 CLIP1 CLK1 COL4A1 CORO1B CTNNB1 CTSB CYBA DBI DEGS1 DNAJA1 ECH1 EHF ENPP5 ETHE1 EXOSC8 FERMT2 FOXD4L1 GATA3 GLI1 GPX4 H3C14 HOXC9 IDH3A JUNB KLF8 LAPTM5 LARS1 MPC1 MRPS33 MT1H MYEF2 MYL12A MYL6 NDUFB3 P4HA2 PAX2 PBDC1 PBX1 PDIA6 PHF5A PRPSAP1 PSAP RAB34 RABGAP1L RAC1 RGCC RHOA RNASEH2A RPL27A RPL28 RRM1 S100A11 SAR1A SDC4 SET SFN SNRPG SOD2 SPG21 SUCLG1 TIMM8B VMP1
Column: pnas.2322203121.sd15.xlsx-Sheet1-Unnamed_206

Genes (66): AKIP1 AP1M2 ATP6V1G1 BAX BCL2L12 C3 CCND2 CDCA8 COL4A2 CRIP2 CTSC CYB5B CYB5R3 DDX25 DNAJA1 FAM162A GBF1 GLI3 GNG5 H2AZ1 H3C13 HAGH HOXC11 IDH3A INTS11 KLF2 KLHL22 KLHL5 LCP1 MARCKS MEST MORF4L2 MT-ND3 NACA PAX3 PCBP1 PCYOX1 PFDN1 PIN1 PPP1CA PRR13 PSAP PSMA1 RAB39B RBX1 RHEB RPL22L1 RPL27 RPL7A RPS19BP1 RPS27L RRM2 S100A13 SAT1 SEC13 SELENOP SFPQ SPCS1 SRA1 TBCA TMED3 TOMM22 TSPAN3 TSPO UBE2B VAMP8
Column: pnas.2322203121.sd15.xlsx-Sheet1-Unnamed_207

Genes (72): ADSS1 ATP5F1E ATP5ME ATP5PO ATP6V0B AURKAIP1 BEX3 BZW1 CALM2 CELA1 CENPK CHAF1A CIAO2A CNIH4 COL4A3 CPE CRB3 CTSD CYB5R3 EEF1D ELP2 FBP1 FOXD4L3 GBX1 GNA11 H1-2 H4C5 HMG20B HOXC12 HSPD1 JPT1 KDELR1 KLF6 KNDC1 LDHA LEPROT MAGED1 MFGE8 MT1M MTAP NDUFB8 NDUFS3 NDUFV3 NUPR1 PAX6 PCNA PSMA5 PSMB1 PSME2 RAB14 RGS2 RPL22 RSRP1 S100A1 S100A10 SDF2L1 SELENOK SERPINB3 SFRP1 SMIM19 SOD3 SRP19 SUB1 TCEAL8 TECR TIPIN TMED1 TSPAN3 TUBB2B TXNIP UBE2B WDR12
Column: pnas.2322203121.sd15.xlsx-Sheet1-Unnamed_208

Genes (68): ADH1A ANAPC1 ANXA2 ATP5PD CASP8 CCT6A CDK16 CLIC1 COL4A4 COMTD1 CTSE CTTN DBR1 DEGS1 DNAJB6 DUSP1 EIF3K ETFB FDPS FOXE1 GBX2 GNA12 GRN GTF2H5 HEXA HMGB2 HMOX1 HOXC13 HSP90B1 ID2 IMMT ITM2C KLF6 KRT18 LACTB2 LAMTOR1 LGALS9 MAGED1 MT1X NDUFA1 NDUFA11 NDUFB4 NDUFB9 PAX7 PDLIM7 PGRMC1 PPIB PPID PPP1R18 PSMB1 RPL27A RPLP0 RRS1 S100A1 SDC1 SEC61B SEC62 SFRP2 SLC3A2 SLC7A4 SNU13 SPCS2 SRP9 SRSF11 TMEM176A TMEM256 TUBA1C UBC
Column: pnas.2322203121.sd15.xlsx-Sheet1-Unnamed_209

Genes (69): ADH1A ANXA5 AP1M2 AP3S1 ARL6IP5 ATF4 ATP2A2 ATP6V1F BHLHA15 CALR CDK17 CHCHD7 CMTM3 COL4A5 COX20 COX5A CSTB CTSF CYB5A DNAJC2 EIF4A1 F11R FABP5 FOXF1 GDF7 GNA13 GNAI2 GORASP1 GTPBP4 HNF4A HNRNPAB HNRNPDL HOXD1 HSPD1 ID1 LAS1L LGALS9 LMNB2 LSM8 MGST1 MPC1 MYF6 NDUFB11 NDUFB6 NDUFV2 NFKBIA PAX9 POLR2F PRDX4 PSMB5 RBBP4 RBP1 RPS3 RSU1 RTCB SDHD SFPQ SMIM24 SPAG7 SQSTM1 SREBF1 SRSF4 SUMO3 THY1 TONSL TRIM59 UBE2E3 VASP VCP
Column: pnas.2322203121.sd15.xlsx-Sheet1-Unnamed_210

Genes (68): AGPAT2 ANP32B ANXA2 ATP5PB BCAS2 C12orf57 CAMSAP3 CCT3 CCT7 CD47 CENPH CNBP COL4A6 COX8A CSTB CTSG CTSH DECR1 EMC7 FOXG1 G3BP1 GFRA3 GNA14 HNRNPDL HOXD3 HPGD HPS4 LAMP2 LAPTM4A LIN52 MACROH2A1 MBNL2 MEA1 MRPS17 MYO5B NDUFA13 NDUFA7 NDUFB8 NDUFC1 NDUFV2 OCIAD1 PCDH8 PDHB PDIA3 PEX3 PIPOX POLR2F PPA1 PSMB7 RAB11A RABL6 RGS19 RHEB RNASEH2C RPL27 RPL30 RPL35A SARAF SH3GLB1 SNRPD1 SRSF3 SRSF7 SSNA1 TAGLN2 TMEM176B TMEM234 VPS29 ZNRF4
Column: pnas.2322203121.sd15.xlsx-Sheet1-Unnamed_211

Genes (68): ADGRG2 ANG ATP5F1B ATP6V1G1 AURKAIP1 BAX CLK1 COL5A1 COPE COXFA4 CTSH EMC2 ENPP2 FKBP2 FOXJ1 FUS GDI2 GLI2 GNA15 GTF2A1L HNRNPF HOXD4 HPS5 HSPA8 ITM2C KIFBP LIPH MYL12B MYOD1 NDUFB3 NDUFS4 NDUFS7 NEDD8 NFE2L2 PDCD6 PDGFRA PFDN2 PFN1 PPDPF PPP1R14A PRKCD PSMC4 RAB3IP RHOJ RPL22 RPL27 RPL3 RPS7 RUVBL2 S100A10 SERP1 SGTA SH3BP5 SIN3B SKP1 SNRNP27 SPCS1 SRSF5 SSNA1 SSR2 SSR4 SWI5 TIMM17A TMEM176B TMEM45A UBR5 UQCR10 VAMP8
Column: pnas.2322203121.sd15.xlsx-Sheet1-Unnamed_212

Genes (72): ACADVL ACTN1 AGPAT3 ALDH2 ALG5 ATP6V1D BPHL CALM2 CBX6 CCND3 CDH1 CDK10 CEBPZ CLK1 CNN3 COL5A2 CTSK DKC1 EIF1 FKBP4 FOXL1 FUS GATA2 GLI3 GM2A GNAQ GNG5 HEBP1 HOXD8 HPS6 ID2 IFITM2 KIF1B LDHB LIPT2 MED28 MRPL33 MSMO1 MYL12A NCAM1 NDUFB10 NDUFB2 NLRP14 PEX1 PLOD2 POLR2M PSMA2 PSMC5 PSMD7 RHEB RHOC RPL10 RPL30 RPL31 RPL37A RPS17 RTN3 S100A11 SEM1 SH3GL3 SHMT2 SKP2 SLC26A4 SMC4 SRSF7 SYNGR2 TMEM59 TRAPPC1 TST U2AF1 UBL5 VDAC1
Column: pnas.2322203121.sd15.xlsx-Sheet1-Unnamed_213

Genes (71): AASS ACOX1 ARPC5 AURKA BCAP31 CAPZB CDK14 CDK2AP2 CLK1 COL5A3 COPE COPS9 CTSF CTSL CTSO DBNL DLK1 EGR1 EIF3E FERMT1 FOXL2 GLUL GNAS GNPNAT1 GPC1 HIGD2A HOXD9 HPSE HSP90B1 HYPK IMMT LAMTOR2 LMBRD1 LRP11 LSM6 MRPL55 MRPL57 MRPS24 NEFM NFIC PENK PHB2 PLET1 PLPP2 PSMD3 PSMD7 PYCARD RABAC1 RBPMS2 RPL23A RPL24 RPS10 RWDD1 SGK1 SLC25A3 SLC3A2 SRP19 SRSF2 ST3GAL2 STXBP3 SUCLG1 TIMM8B TMCO1 TMED10 TMED9 TMEM59 TOMM40 TRA2B UFM1 WSB1 ZCRB1
Column: pnas.2322203121.sd15.xlsx-Sheet1-Unnamed_214

Genes (71): AK2 ANKHD1 APP ATP5F1B ATP6V1G1 AUP1 BUB1 CALM2 CBS CDC42SE1 CDK2AP2 CLDN3 COL6A1 COQ8A CPQ CSRP2 CTSS DDT DUSP1 EEF1B2 EIF3D EIF4H FRMD3 FUS GADD45GIP1 GNB1 HMOX2 HOXD11 HRG HSP90AA1 HSPE1 IFNGR1 KDELR1 M1AP MKRN1 MTPN NDUFB11 NDUFC2 NDUFS5 NELL1 PDCD4 PGM5 PGRMC1 PHB2 PLP2 PMP22 POLR2G PRMT3 PSMD5 PTGDR2 RAB34 RANBP1 RBX1 REEP5 RPSA RRM2 SEC61B SERPINA1 SH3BGRL2 SH3GL2 SKIL SLC35B1 SNRPA1 SUCLA2 SYNGR2 TLE5 TMEM176B TMEM9B UBA52 UBL5 YWHAZ
Column: pnas.2322203121.sd15.xlsx-Sheet1-Unnamed_215

Genes (72): ANXA1 ARPC3 ATP1B3 ATP5MC3 ATP5MG ATP5PF BCAP31 BUB1B C5AR2 CCND3 CIAPIN1 CMTM7 CNN3 COL6A2 CTSL DBI DDX39B DSTN EMP1 ENY2 FUT4 GADD45GIP1 GMNN GNAI2 GNG2 HDAC3 HIGD2A HMGA1 HOXD12 HSPB1 LAMTOR2 MAGEB16 MCRIP2 MRPL42 MSMO1 NDUFA12 NEFL NFKBIZ NRBP1 NREP P4HB PAIP2 PCBP4 PCYOX1 PGD PGR PIK3R2 PPIA PPIB PSMD7 RALA RNF149 RPF2 RPL22L1 RPSA SDCBP SDHB SHC1 SLC3A2 SNRPD1 SRSF11 TAF1D TM9SF2 TRIM2 TRMT112 TUBB4B U2AF1 UQCR11 VAMP8 VASP WDR70 ZNF267
Column: pnas.2322203121.sd15.xlsx-Sheet1-Unnamed_216

Genes (66): ADH5 ALDOA BNIP3L BUD31 CAPZB CCKBR CDK1 COL6A3 COX8A CTSW CYSTM1 DNAJB4 DNAJC9 DPY30 DUSP1 EIF3H EIF4A1 EIF4H ELN ERGIC3 FSCN1 FZD10 GNG11 GP1BA GRB2 HES1 HLTF HOXD13 IFNA1 IFT20 KRTCAP2 LSM6 MAOA MRPL14 MRPL20 MRPS16 MSMO1 NDUFA9 NDUFB3 NEUROD1 ODF2 PIM1 PITX1 PITX2 PSMD4 PSMD8 PSME1 RAB1A RIF1 RPL19 SEC61G SELENBP1 SEPHS2 SHISA5 SLC3A2 STIL TFDP1 TMED9 TMEM176A TMEM256 TOMM20 TRIM22 TSPAN4 UBE2C VAMP8 ZFP36L1
Column: pnas.2322203121.sd15.xlsx-Sheet1-Unnamed_217

Genes (61): APLP2 ARF1 BRI3 CHCHD2 CKS1B CNDP2 COL6A5 CORO1B COX7A2 CSNK2B CTSZ DDB1 DNAJC10 DNAJC15 EXOSC9 FABP5 FKBP4 FZD2 GNB2 GP1BB HARS1 HBEGF HMGB2 HPCAL1 HSBP1 ID2 IFNA10 MAP7D2 MBNL1 MED28 MRPL36 MXD4 NDUFS4 NEUROD2 NPM3 PEPD PINK1 PITX2 PRDX6 PSMB2 PSMD10 PSMD6 RAB11A RBM8A RCN2 RIC8B RPL13A RPL28 SARAF SCP2 SDC4 SH3GLB1 SLC25A39 SMTN SNAPC1 SQSTM1 SRSF7 TK2 TMEM242 TMEM50A WSB1
Column: pnas.2322203121.sd15.xlsx-Sheet1-Unnamed_218

Genes (71): APP ATP5ME CCNB1 CHCHD3 CNN2 COL6A6 COX20 CTSB CTSZ DDX39B DPP4 EGLN1 FUNDC2 FXN GABRA2 GNG11 GNG5 GP5 GPX4 HGF HIGD1A HSF4 IDH3A IFI30 IFNA13 KBTBD11 LAP3 LAPTM4B MCMDC2 MORF4L2 MRFAP1 MRPL33 MRPS22 MT-ND3 MT-ND5 NDUFV3 NEUROG1 NOP58 NPC2 PFDN6 PGK1 PITX3 PODXL POLR2F PPIA PRDX2 PRDX4 PSMD4 PTMS PTPN1 RAB5C RAN RPL13A SERINC3 SLC22A3 SLC25A3 SNAPC3 SPC24 TMBIM1 TOMM40 TPM3 TSPAN1 TSPAN11 TUBA4A TUBB2A TUBB4B UBC UBXN4 UQCR10 VAMP3 YPEL3
Column: pnas.2322203121.sd15.xlsx-Sheet1-Unnamed_219

Genes (69): ABCG2 ACADM ACOT13 AKR1A1 ARL6IP1 ARPC1A ATP5F1D ATP6V0E1 CCND2 CD81 CHCHD10 CHCHD2 CHMP2A CNPY2 COL7A1 COX7C CSRP2 DHRS4 DPPA4 DYNLT3 EGLN2 EIF2S1 FBL G3BP1 GABRA4 GAS6 GP6 HIGD1A HMGB1 HMGB2 HSP90AB1 HSPA6 IFNA14 IFRD1 ISCU LAMP2 LGALS9 LSM4 LYPLA1 MAGOH MDK MDN1 MTCH2 MTDH NDUFS4 NFIX OSGEP PCLAF PKP1 POLR2G POU2F1 PRODH PSMA3 PTPN6 RAB2A RACK1 REEP5 SAR1A SF3B6 SMARCB1 SMIM20 SNRPA SQSTM1 SRP14 SUCLA2 SUCLG1 TMEM50A TPRKB TUBG1
Column: pnas.2322203121.sd15.xlsx-Sheet1-Unnamed_220

Genes (67): AAMP ANP32B ARPC3 ATP5ME BCAP31 BRK1 CAPG CCDC25 CD2 CD9 COL8A1 CRB3 DBNL DGAT2 DNAJA2 DUSP1 EBPL EGLN3 ELOC EMC3 GABARAP GAD2 GP9 GPT2 GPX3 HMGB2 HTR1A ID3 IFNA16 LAPTM4B LDHA LSG1 MCM5 MTDH NDUFS2 NKX2-2 OLFM1 OSTF1 PAICS PLEC POMP POU4F1 PRDX4 PTPRF RAP1A RBBP7 RGCC RNASEH2C RPL12 RPL36A RPL39 RPS25 RTN3 SARAF SDHB SEC61G SKP1 SLC25A10 SLC25A4 SLC29A1 SMARCD1 SNRPD3 SPMIP10 TPT1 TYMS UQCRB ZFAND5
Column: pnas.2322203121.sd15.xlsx-Sheet1-Unnamed_221

Genes (64): AAAS B4GALNT1 BRK1 CELF2 COL8A2 COX5A DAP ELANE ETFB FAM32A GPR4 HEBP1 HOXA2 HSPA5 HTR2C IDH1 IFNA17 KXD1 LAMP2 MAD2L2 MAP1LC3A MAP2K3 MEST NDUFA11 NEDD4 NKX3-1 NME4 NUCLEOLIN PARK7 PDLIM1 PLIN2 PLXNA2 POU5F1 PRDX1 PRDX4 PSMB6 PSMD14 PYCR1 RFLNB RPL22 RPL27 RPL30 RPL35 SEC13 SERF2 SLC25A39 SMAGP SNRPA1 SNRPD2 SNRPN SPCS2 SRD5A1 SRI SRSF6 STX12 SYNGR2 SYVN1 TAF1D TBC1D22B TKT TMEM33 TMEM59 VAMP8 ZFAND4
Column: pnas.2322203121.sd15.xlsx-Sheet1-Unnamed_222

Genes (71): ACADVL ALDH18A1 AP4M1 ATP5F1C ATP5MK ATRAID B4GALNT2 BRI3 CFL2 CIB1 CISD1 COL9A1 COMMD3 ECSIT EIF3F EMC6 EMG1 EZR F10 FABP5 GLRX3 GPX1 HIGD2A HOXB9 HSPD1 HTR6 IFNA2 ITPK1 KLF6 KLF9 MAGED1 MGMT NDUFA1 NDUFA5 NHERF1 NKX6-1 NOP56 NPC2 NPLOC4 PFDN1 PGP PLD3 PLPP1 PMP22 POLE3 POLR2M PPP1R2 PRMT1 PSMA6 RHOA RNH1 RPS10 RPS21 SERINC3 SLC25A11 SNRPD3 SNX1 SPART SPESP1 SRF SRSF5 TMED5 TMEM176A TMSB4X TPM3 TUBB UBE2D1 UQCRB USE1 VDAC2 YIF1A
Column: pnas.2322203121.sd15.xlsx-Sheet1-Unnamed_223

Genes (65): ABRACL AMZ2 APP ARL2 ATP5PF ATP6V1F CDKN1C CKS2 CNN3 COL9A2 DARS1 EIF1AX EVA1B F11R F12 GADD45GIP1 GALNT18 GRHL3 H1-0 HINT2 HNRNPM HRAS HSPA8 HTR7 IER3IP1 IFNA21 LAMP2 MRPL52 MT-ND3 MTDH NDUFA12 NDUFC1 NDUFS3 NDUFS4 NHERF2 NMD3 NPAS1 PAICS PEPD PLAC8 POLE PPP2R1A PSMB8 RAB1A RBM22 RBMS1 RIOX2 RPL6 S100A11 SDF4 SERINC3 SLC29A1 SNRPB SNRPE SOX2 SRP19 SSR3 THYN1 TMEM258 TOMM20 UBE2E1 UQCRC1 UQCRQ VCAM1 YBX3
Column: pnas.2322203121.sd15.xlsx-Sheet1-Unnamed_224

Genes (67): ACAT1 ALDH2 ANAPC15 ANXA2 ARPC2 ATP1A1 ATP6V0B BRK1 COL9A3 CORO1B COTL1 CPQ CROT DNPEP EHF ETFB F13A1 FKBP1A FSCN1 GALR2 GRIN2A GSTP1 HERPUD1 HP HRG ICAM4 IFNA4 LRRFIP1 LSM8 MKRN1 MRPS6 MT-ND4 NACA NOP56 NPR3 NUDT9 OSTF1 PAICS PDCD5 POU3F1 PPIC PPP2R1B PSMB8 RBMS1 RGL2 RPL21 RPL35A RPL9 SDHC SEM1 SERF2 SNRPB SNRPD2 SP2 SPP1 SS18 SYCE2 TBCA TIMM10 TMBIM1 TNFRSF8 TPD52 TRIM28 UQCRC1 WEE1 YJU2 ZYX
Column: pnas.2322203121.sd15.xlsx-Sheet1-Unnamed_225

Genes (63): ACAT2 ANKRD7 ASPN BPNT1 CBX1 CLCN4 DPY30 DUT ECI2 EIF3L ESD ETFA F13B FKBP3 GATA2 GCHFR GINM1 GNG5 GRIN2C GTF2H5 HES1 HIBADH HIKESHI HMOX1 HNRNPC HNRNPH1 HRH1 IFNA5 IGF2 JUND KLF9 LAMP2 LITAF MED28 MKX MLEC MORF4L2 NPTX1 NR1D1 OGDH PCYT2 PET100 POLR3G POU3F4 PPM1G PPP2R3A PSMC5 RAB3A REEP5 RHOA RNF7 RPL27 SCD5 SDC2 SERF2 SPCS2 SRSF3 SSR4 STAT1 TM9SF3 TMEM167A VILL XPO1
Column: pnas.2322203121.sd15.xlsx-Sheet1-Unnamed_226

Genes (65): ARF4 ATP5MF BCAN BTF3 CCDC136 CCT6A CCT7 CD63 CDC50A CDK2AP2 CELF2 COPS5 COX7C CYB5R3 DEK DNAJB1 F2 FAH FKBP2 GATA3 GSN HADH HMOX2 HYOU1 ID2 IFNA6 IGFBP5 KRT8 LASP1 ME2 MNT MRPL34 MRPS14 NDUFAF8 NEDD8 NPY1R NSFL1C PDLIM1 PHF20 PNO1 POU4F1 PPP2R5C PSAT1 RAB5C RAC1 RAC2 RAD51AP1 RHOB RNASEH2C RPS12 SDC4 SDCBP SELENBP1 SHISA5 SIVA1 SS18L2 STAT3 STAT5B TCEA3 TPI1 TRA2B UQCC2 VDAC3 YWHAE YWHAQ
Column: pnas.2322203121.sd15.xlsx-Sheet1-Unnamed_227

Genes (61): ACAA2 APOO ATP5MG ATP6V1F AZIN1 BGN CCT7 CFL1 CHMP2A COX14 CYB5A EGR1 EIF4H ELOB F7 FOS GATA4 GSDMD H2AJ H3-3A HERPUD1 HID1 HSPA13 IFNA7 IFNG IHH KHDRBS1 KRT18 LEFTY1 LSM4 MFF MGLL MPC1 NDUFB4 NDUFS6 NDUFV1 NME4 NRCAM PLIN2 POU4F2 PPDPF PRCP PSMC3 PTOV1 RABAC1 RAD9A RAMP2 RPS18 RRM2 RSRP1 SEM1 SERF2 STC1 SURF4 TMED10 UGDH UQCRC1 VDAC2 YWHAG ZPBP ZRSR2
Column: pnas.2322203121.sd15.xlsx-Sheet1-Unnamed_228

Genes (66): ACTB ALMS1 ARMC10 ATP5MK AURKA BIRC5 BRI3 CD79B CHAD CNBP CROT CSTB CYC1 EIF3I ENO1 ERGIC1 F9 FAM162A GATA6 H3-3B HCFC1R1 HIKESHI HSPA13 IFNA8 IFT20 IGF2BP3 IL10 IL7 IMPDH2 LDHA MAPK13 MDH1 MPHOSPH8 MRPL17 NDUFA10 NDUFB8 NDUFS2 NRN1 NTRK1 PKIB PLOD1 POLR2L POU4F3 PRR11 PSME1 PTPN18 RAC1 RAN RAP1B RAP2B ROMO1 RP9 RPL27A RPL37A SIVA1 SLC3A2 SSR2 SSR3 TAF1D THYN1 TMA7 TMEM59 TMEM97 TOMM40 UQCR11 YPEL3
Column: pnas.2322203121.sd15.xlsx-Sheet1-Unnamed_229

Genes (68): ARPC1A B4GALNT1 BAG2 BST2 CAPZA2 CCNB1 CCT6A CDKL5 CHADL CKS1B CLDN8 DNAJB9 ECE1 ECHS1 EIF5A FAM20A FOLR1 GBX2 GNAI2 HBB HSDL2 HSP90B1 IFNB1 IGF2BP2 IL15RA IL16 JUN KDM3A LAPTM4A LASP1 LITAF MAPK8 MRPL15 NDUFA5 NDUFAB1 NDUFB3 NET1 NPTN NTRK2 OLA1 PABPC1 PFN1 PHB1 PHB2 PKIG PRKCE PSMA2 PSMA7 PSMB10 PSPH RAE1 RASA1 RBBP7 RBMXL1 RPL29 RPL4 RPS11 S100A13 SEC11C SOD1 STXBP2 SYPL1 TIMM8B TMEM208 TMEM51 TOMM20 TUBA1A UBE2B
Column: pnas.2322203121.sd15.xlsx-Sheet1-Unnamed_230

Genes (61): ALDOA ARID4A ATP5F1A ATP5MK CAPZA2 CCNB2 CCT8 CHCHD2 COX20 CSTB DCN DIABLO DNAJB1 DNAJC15 ECI1 EIF4A1 ETFA FAM20B GABARAP GDF6 GLRX GLRX5 HBD HNRNPC HNRNPDL HSPA5 IFRD1 IL17RA KLHL4 KRT19 MAP1LC3A MIS12 MNMIP1 MRPL57 MTHFD2 NDUFA7 NIFK NIP7 OCA2 PACS2 PNPLA2 POLR2M PPID PRKG1 PRNP RHOB RHOD RPS13 SEC11C SELENOK SEM1 SQSTM1 TAF12 TMEM11 TNFRSF9 TPI1 TUBB2A TXNDC5 VCP VPS72 XBP1
Column: pnas.2322203121.sd15.xlsx-Sheet1-Unnamed_231

Genes (68): ALDOA APEX1 ARHGDIB ATP5F1D BEX4 CAPZB CDK4 CELF2 CENPM CLK1 COL18A1 COX5A CRIP2 CSRP2 DAD1 DCUN1D5 DDOST EPYC FAM20C GDF7 GINS2 H1-0 HBE1 IGF1 IL17RC IMPDH1 KDELR2 LYAR MAPK4 METTL26 MID1IP1 MMP7 MORF4L2 MSH6 NAA38 NDUFAB1 NDUFB5 NDUFB8 NDUFS4 NDUFV2 NFIX NMU NOP53 OPRD1 PARD3 PFDN1 PFKP PRDX1 PRSS8 PSME1 RAP1B RBBP7 RPS3 RTN3 SERPINF1 SF3B1 SLC25A11 SRI SSB TAL1 TCF4 TFAP2A TMEM134 TRMT112 TWIST2 UQCRFS1 YPEL3 ZPBP2
Column: pnas.2322203121.sd15.xlsx-Sheet1-Unnamed_232

Genes (64): ACADL AHSA1 ARF1 ASAH1 ATP5PO BEX4 BIRC5 CAPNS1 CASP6 CHCHD2 CKS1B CRELD2 DAZAP2 DCUN1D5 EEF2 ESM1 GABARAPL1 GDNF GNL3 GPX4 HABP2 HBEGF HSPA5 ID3 IDH3B IGF2 IL1B IMMT INSM1 ITM2B KIF2C LAMTOR4 LMO4 LXN MRPL30 MRPS21 NCOA7 NDUFA5 NDUFB2 NDUFC2 NOL7 NUP37 OAT PARM1 PSEN2 PSMB6 PYY RBBP8 RBX1 RNASE4 RRBP1 RTN4 SC5D SFR1 SIX6 SMARCAD1 SNRPD3 SRSF7 TALDO1 TFF3 TMEM160 TSPAN13 TYROBP VCP
Column: pnas.2322203121.sd15.xlsx-Sheet1-Unnamed_233

Genes (64): ACADM ANXA5 ARF4 ATP5MG ATP6V1E1 CACYBP CALM1 CCNL1 CENPO CISD1 COPS5 COTL1 COX7A2 DYNLRB2 ECI2 EIF3C FABP5 FMOD GADD45G GATM GHR GMNN GNA11 GRINA GSTM1 HBG1 HPSE HSP90B1 HSPD1 IGFBP1 IL4 INSRR KLF4 KRT20 LGALS9 MUTYH NDUFAF2 OLFML3 OTX1 PAICS PARK7 PIM2 POLR2E PPIC PRMT1 PSAP PSMA1 PSMB4 PTGDR RAB5C RBL1 RNF7 RPL3 RPL39 RPL6 SAMM50 SDHB SMIM14 SURF4 SYCE2 TARBP2 TGIF1 TINAGL1 UQCRQ
Column: pnas.2322203121.sd15.xlsx-Sheet1-Unnamed_234

Genes (65): AAAS ACO2 ACSL3 ANAPC11 ARHGDIA ARL6IP1 ATP5F1B ATP5MK ATP6V0B ATP6V1F BAK1 BCAP31 BCAT2 BTG2 CBR1 CHCHD1 CLDND1 CS CUTA DBNL EPCAM ERGIC3 EXOSC7 F3 FKBP1A FOSB GHSR GNL3 HAPLN1 HBG2 HPSE2 HSP90AB1 HSPA1A IFNGR1 IL1A IL6 KIF15 LY6S MANF MORN5 MYBL2 NIPSNAP1 NUDT21 NUP85 OTX2 PCBP2 PDX1 PFDN1 PHLDA1 PMF1 PRKCSH PSMA3 PSMA7 PSMB1 PTGER2 RBM4 SDHA SDHD SEC61A1 TBP TIMP1 TMED3 UBE2E1 WDR77 YEATS4
Column: pnas.2322203121.sd15.xlsx-Sheet1-Unnamed_235

Genes (66): ADH5 AKR1A1 APP ARF5 ATP5MC1 BANF1 CALR CANX CAPG CEP76 CLTA CNMD DDX5 ECI1 EEF1A1 EMG1 FA2H FNTA GIMAP5 GLRX3 H3-3B HAPLN2 HDAC1 HNRNPC HTRA1 IL1B IL6R ISL1 KIAA1143 LAMTOR2 LAPTM4A LGALS3BP MARCKSL1 MED10 MED21 MFGE8 MYL11 NDUFA3 NDUFA8 NDUFS3 NDUFS7 NDUFV1 NOP58 PAPPA PGK2 PHB2 PNRC1 POMP PPIA PRKG2 PSMA2 PSMA6 PSMB4 PTGER3 RCN2 RECQL SCAND1 SEC61B SELENOP SLC25A39 SNRPD3 SPR TCF7L2 TLE3 VDAC2 WARS1
Column: pnas.2322203121.sd15.xlsx-Sheet1-Unnamed_236

Genes (67): AIMP1 ARID1B ATP5MF C1QBP CCT6A CDC42EP2 CDKN1A CLK1 CORO1B COX14 COX6A1 COX7B CSF2RA CXCL8 DIDO1 DSN1 ECH1 FEN1 FKBP11 GALNT6 GJB2 GNB2 HAPLN3 HDAC2 HOXB9 HTRA3 IL24 IL6ST ITGA4 KLF2 MAF1 MAP1LC3A MED28 MICOS10 MRFAP1 MRPL42 NACC2 NDRG2 NDUFB10 NEDD4 NOP58 OAF PAX1 PBXIP1 PHYH PLPP2 PPID PRDX1 PSENEN PSMB5 PTGER4 RAN RFX5 RPS4X SEC62 SELENOF SNRPD1 SQOR TCF20 TMBIM6 TMED9 TMEM37 TMEM59 UFM1 UQCRB UQCRC2 VAMP8
Column: pnas.2322203121.sd15.xlsx-Sheet1-Unnamed_237

Genes (66): ACOT1 ACOT13 ARL6IP1 ATOX1 ATP6V1G1 BOLA2 CENPT COLGALT2 COX5A DHFR EIF3F GNAI2 HAPLN4 HIF1A HSPA8 HTRA4 ID1 ID2 IDH1 IL6 ISL1 ITPKA KAT7 KRT8 KRTCAP2 LRRN1 LSM4 LSM7 M6PR MBNL1 MFSD1 MGST1 MPC1 NADK NAP1L1 NAXE NDUFA7 NDUFS5 NEDD8 NT5C PAX2 PDLIM1 PPP1R11 PRELID1 PRKAR1A PSMA6 PSMC2 PSMG2 PTGFR PTMS RGS16 RPL28 RPL38 SDHC SON SWI5 TMA7 TMED9 TMEM14C TMPO TSPAN1 TUBA1B TXNL1 UBE2B UBE2D3 YBX3
Column: pnas.2322203121.sd15.xlsx-Sheet1-Unnamed_238

Genes (64): ANO8 ANP32A ARPC5 ATP2B1 ATP5F1B ATP5F1D ATP6V0B ATP6V1A BAG1 CAPZB CEP290 CHCHD7 COX20 CRIPTO DAD1 ECI2 FBP2 GADD45G GNA14 GNB2 H3C1 HNRNPC HSPG2 HYAL1 IFNGR1 ILK IMPDH2 ISL2 ITPKB MRPL41 MVP NDEL1 NDUFA11 PAX3 PLAAT3 PLGRKT PNO1 PRMT1 PRSS23 PSENEN PSMA2 PSMD9 PTHLH PTOV1 RAC1 RHEB RRBP1 SAMM50 SDCBP SF3B5 SNRNP27 SNRPD2 SS18L2 SUGT1 THOC7 TIMP2 TOP1 TPI1 TPM3 TRMT112 TXNIP UQCRC2 YPEL3 YWHAH
Column: pnas.2322203121.sd15.xlsx-Sheet1-Unnamed_239

Genes (62): AGPAT2 ARF5 ARHGDIA CCNB1 CDC42SE1 CEP63 CISD1 COX17 CRPPA CYB5B DNAJC15 ENTPD3 FUS GDI1 GPC5 H2AJ H3C2 HIBADH HSPA9 HYAL2 IFITM2 IMPDH2 IMPG1 INS JUN LEFTY2 MAP1LC3B MIF MRPL38 MYDGF NDUFA11 NDUFA12 NEB PAX6 PCLAF PDIA3 PKM POLR2L PSIP1 PSMB3 PSMD12 PTN PXMP2 RBX1 RLN1 RNPEP S100A13 SELENOF SH3GLB1 SNX3 SSNA1 SSR2 SYCE1 TGIF2 TIMP2 TOP2A TPM4 TSN TSPO UQCRFS1 VDAC1 ZFP36
Column: pnas.2322203121.sd15.xlsx-Sheet1-Unnamed_240

Genes (64): ABHD12 ACTN4 ANKRD13C ANOS1 ATP5F1E ATP5PO ATP6AP1 CAPG CCT8 CD47 CEP70 CYC1 DAD1 DNTTIP2 ECI1 EEF2 ERP44 FAM162A FUS GNG12 GPM6B H3C3 HIBADH HINT1 HINT2 HNRNPK HSPB1 HYAL3 IMPG2 IRF1 ITGA1 LMO7 LRRC27 NDUFA6 NDUFS6 NEK2 NPDC1 PARK7 PAX7 PDHA1 PLS3 PRDM14 PRDX4 PSMD11 PTPN1 PYCARD RASGRF1 RNF4 RPLP2 SARAF SEC61B SELENOW SRSF5 SYNGR2 TBCA THBS2 TKT TMEM167A TOP3A TRMT112 UQCR11 VAPA WDHD1 YIPF5
Column: pnas.2322203121.sd15.xlsx-Sheet1-Unnamed_241

Genes (57): ABCE1 ABCG2 ACOT7 ANAPC13 APLP2 ATOX1 ATP6V1E1 B9D2 BTG2 CAPNS1 CAT CDKN1A CHEK2 EEF1B2 EIF5A EMC7 FAM234A FERMT2 FIS1 GABARAPL2 H3C4 HNRNPA1 HSD17B10 HYAL4 IRF2 ITGA9 KCNA1 KERA LHPP MICOS10 MRPS12 NAP1L1 OAT PAX9 PLPP2 PRLHR PSMB7 PSME2 PTOV1 PTPN2 RABAC1 RBBP4 RBP4 RPL24 RPL5 RPS10 SAT1 SH3GLB1 SUCLG2 TC2N THOP1 TMBIM6 TMEM59 TSN TXNL1 UBXN1 UQCRQ
Column: pnas.2322203121.sd15.xlsx-Sheet1-Unnamed_242

Genes (60): ANAPC11 ATP5F1D ATP5PD BFAR CDC42 CFDP1 COQ9 DAP ECH1 EMC6 ETFA FLNA GINS4 GPR101 GPR176 H2AZ1 H3C6 IMP3 ITGA2 ITGAV ITIH1 KCNA3 KLF6 LUM MCM6 NDEL1 NDUFB7 NDUFS8 NF2 NUCLEOLIN PCBP2 PCDH8 PEBP1 PEX2 PNKD PRR13 PSMA5 PSMD12 PTTG1IP RBM8A RGS10 ROMO1 RPL5 RPS17 SEC11A SEC22B SELENOH SLC30A2 SMDT1 SOX17 SRSF5 SSB STIP1 STUB1 SUB1 TIA1 TIMM10 TMSB10 TSG101 TUBB
Column: pnas.2322203121.sd15.xlsx-Sheet1-Unnamed_243

Genes (59): ACSL1 APRT ATP1B3 ATP5F1A BAG1 CALM1 CCNB2 CDT1 CRIP1 DAZAP2 EIF5 ESD GPR12 H2AX H3C7 IDH3G IFRD1 ITGA2B ITGB2 ITIH2 JOSD2 KCNA5 LIMCH1 LIMD2 LSM2 LSM7 MAGED1 MDH2 MICOS10 MRPS12 MYL12A NCAN NFKBID OIP5 PDCD5 PDGFRA PIGQ PNRC1 POLR2M PSMB4 PSMB7 RAP1A RPL8 RYR3 SMIM11 SRSF3 SSNA1 TAGLN2 TECR TIAL1 TIPIN TMEM242 TMEM50A TMEM59 TOMM40 TTK UBXN1 UGP2 ZDHHC6
Column: pnas.2322203121.sd15.xlsx-Sheet1-Unnamed_244

Genes (63): ADH5 ANXA7 APEX1 ARPC5 ATOX1 CCNL1 CCT7 CDC50B CDK5 CFDP1 CHMP1A CKS2 ECI1 FDFT1 FFAR4 GDE1 H3C8 HCFC1R1 HIGD1A IDH2 IER2 ITGA5 ITGB3 ITIH3 KCNC2 KDELR1 MT-ND2 NDUFS2 NMRK1 NUCKS1 NYX PCBD1 PHGDH POLR2G POLR2I PRLR PTGES3 RAB5A RABAC1 RBM8A RGS2 RP9 RPL6 RPL9 RRAS2 S100A1 SCN4B SEH1L SH3GLB1 SLC26A4 SNU13 SRSF2 SUCLG1 SYS1 TIMP4 TMEM126A TOMM7 TUBA3C UBE2B WFDC2 YWHAQ ZC3H15 ZNRD2
Column: pnas.2322203121.sd15.xlsx-Sheet1-Unnamed_245

Genes (58): ACADM ACOT13 ANOS1 CACYBP CCND2 CFDP1 CHMP2B COX7C CSRP2 DDX24 DDX31 ENO1 FANK1 FOLR1 GPR88 GPX4 H3C10 HAT1 IER3IP1 ITGA9 ITIH4 IVNS1ABP KCNC4 KIF18A MDH1 MGST1 MSMO1 MTF2 NDUFA12 NMT2 OGN PDLIM2 PENK PKM PRDX4 PSMA5 PSMA6 PSMC5 PTTG1 RAB5B RAP1A REEP5 RPL13 RPL23 SCNN1G SLC25A5 SNRPB2 SQSTM1 TALDO1 TLE1 TMBIM6 TMEM134 TPI1 TPT1 TRAPPC6A TUBB2A UBE2B VPS26A
Column: pnas.2322203121.sd15.xlsx-Sheet1-Unnamed_246

Genes (63): ACE ANXA2 ARMCX5 CD9 CISD1 CREB3L4 CROT DARS1 DYNLL1 EEF1G EGR1 ELOB ELOC FMC1 GRIA2 H3C11 HIGD1A IFRD1 ITGB3 ITIH5 KCND3 KIF26A LGMN MLYCD MRPS14 MYLK NAA38 NDUFA6 NOCT OMD PABPC1 PDIA6 PGM5 PMF1 PNRC1 POMP RAD23A RBBP7 RPL15 S100A1 SAT1 SCAND1 SCTR SDHD SEPHS1 SERP1 SHISA5 SMC1A SNRNP27 SPCS2 STUB1 TBCA TLE2 TMBIM6 TMED10 TMED3 TMEM238 TXNRD1 UCHL5 UFM1 UQCC2 VAMP8 WDR18
Column: pnas.2322203121.sd15.xlsx-Sheet1-Unnamed_247

Genes (61): ACD ANTKMT CALR CDC7 EIF1B GNB2 GRID1 H3C12 HCFC1R1 HINT1 HNRNPAB ITM2C ITPK1 JUP KCNH1 KIF26B LAPTM4B MICOS10 MORF4L2 MRPS17 NAP1L1 NDUFA9 NDUFB4 NDUFB6 NIP7 NOL8 OPTC PCBP2 PCNA PFDN2 PGR PRDX2 PRNP PSMA2 PSMB9 RAB5B RABAC1 RANGAP1 RAP1GAP2 RPL18 RPL34 S100A11 SBDS SCAND1 SFR1 SFRP1 SLC18A1 SLC38A2 SNRPA1 SSU72 SUCLG1 TALDO1 TCP1 TIMM17A TLE3 TMEM256 TRMT112 TXN TXNL1 TYMS UCP2
Column: pnas.2322203121.sd15.xlsx-Sheet1-Unnamed_248

Genes (62): AAMDC ABHD5 ANP32E ARL4A ATP5F1A CDC45 CEACAM1 DYNLRB1 EDF1 EHD4 EIF1 F11R GDI2 GNPTAB GPX8 GRIK1 GSTP1 H3C15 ID1 ID2 ITPR1 JPT1 KAZALD1 KCNJ2 KIF5A LAPTM4A LSM2 MTX2 NDUFA8 NDUFS6 NDUFV2 NPL PAIP2 PAK1IP1 PDK2 PHLDA3 PITX1 PODN POLR2L PTMS QDPR RAP1A RPL19 RPL31 RPL7 RUVBL2 SDF4 SFRP5 SNRPE TCP1 TIMM17B TIMP3 TM9SF3 TNFAIP2 TPM1 TSC22D1 TTLL12 TXNL1 UBE2D3 UQCRQ VAMP8 VDAC3
Column: pnas.2322203121.sd15.xlsx-Sheet1-Unnamed_249

Genes (61): ACTR3 APLP2 ASNS BSG CAMTA1 CETN3 CHCHD2 CLTA COX20 CROT CSRP2 EIF5B EZR GIPC1 GRIK3 GSTK1 H3C14 HMGN1 ITPR2 KCNJ3 KIF5B KNG1 LAMTOR4 LRFN3 MAP1LC3B MLLT3 MORF4L2 MRPL34 MRPS14 NAA10 NDUFS4 NR6A1 NUF2 PASK PFKL PITX2 PODNL1 RAB11A RAN RARB RHOG RPL17 RPL24 RPL27 SELENOW SHH SLC25A4 SLC38A2 SMIM14 SORD SRSF5 SSNA1 SSU72 SYPL1 TOP2A TPM4 TRAPPC6A U2AF1 UNG UQCRFS1 ZFAND5
Column: pnas.2322203121.sd15.xlsx-Sheet1-Unnamed_250

Genes (55): ACADL AQP1 ATP6V1E1 BUB3 CAPNS1 CDC42 COX14 DNAJC15 EEF2 ENOPH1 GNG5 GRIN3A H3C13 IMMT ITPR3 KCNJ5 KIF5C KY LSM6 MAD1L1 MDN1 MKRN1 MRTO4 NDUFAB1 NDUFB7 NDUFC2 NKX3-1 NUDC NUFIP2 PAPOLA PDIA3 PIGQ PITX3 PRELP PSMB5 PSMD7 PSME2 PTOV1 RAC1 RASA1 RPL27A SAR1A SDHD SEM1 SHOX SNRPC SPAG7 ST13 TMEM256 TPM3 TXN2 TXNL1 TXNRD1 USP1 XBP1
Column: pnas.2322203121.sd15.xlsx-Sheet1-Unnamed_251

Genes (61): AHCYL2 AP2M1 ARF1 ARHGDIA ATP6V1E1 AUP1 BAX BLVRB CD9 CIAO2A COBL COPS5 COX7A2 DDIT4 DDX39B DYNC1I2 EZR FAU FKBP4 FOS GINS4 GRM7 HMG20B HSP90B1 IRF8 JAK2 JUN KCNJ6 KIT LOX MRPL34 MYO5C NDUFA2 NDUFB6 NDUFS7 NOP10 PALB2 PCYT2 PFDN4 PKP1 PMP22 PRG2 PTMS RAC1 RASGRF2 RPL17 RPL31 SEC62 SERINC1 SHOX2 SIRT2 SNX3 SUMO3 SWI5 TECR TFPI TIPIN TPI1 UTP11 VCAM1 ZPR1
Column: pnas.2322203121.sd15.xlsx-Sheet1-Unnamed_252

Genes (61): ACTA2 ANAPC13 BCAT1 BOP1 CAPNS1 CIB1 COX5A CTNNB1 DCAF13 DPEP3 DTYMK FKBP4 GOLM1 GSC HM13 HMOX1 HSPA9 JMJD1C KCNK2 KLF7 LOXL1 LYPLA2 MCM8 MCRIP2 MPC1 MRPL57 NDUFA12 NDUFB8 NUCLEOLIN NUP85 PARP12 PCBP1 PHB2 PHF5A PLEC PLS3 POMP PRG3 PRKRIP1 PTN PTTG1 RBBP4 RPL32 RPL36 SDHB SEC11A SELENOK SIM2 SSR3 TCAF2 THOC7 TMEM256 TPD52 TSPAN7 TUBG1 UAP1 UBA52 VCL VKORC1 VPS29 ZFP36
Column: pnas.2322203121.sd15.xlsx-Sheet1-Unnamed_253

Genes (57): ACTG1 ACTN4 AJUBA ARPC1A ATP5F1D BTG2 C12orf57 CAPNS1 CHCHD4 COMMD4 COPZ2 CTSZ CUL1 DHRS4 EIF4B ENY2 GNAI2 GPX4 GSC2 GXYLT2 HNF4A HNRNPDL IL33 KCNMA1 KRAS LOXL2 LSM6 NCAPH NDUFA1 NDUFA10 NDUFA9 NDUFB11 NSUN2 PASK PLXNA2 RBM4 ROMO1 RPL24 RPL37 RPL9 SIX1 SPOCK1 SRSF3 TBL1XR1 TIMM17A TMBIM4 TMBIM6 TMEM14C TSPAN31 TXNRD1 UBE2K UBXN1 UQCR10 UQCRC1 VCP VEGFC YWHAE
Column: pnas.2322203121.sd15.xlsx-Sheet1-Unnamed_254

Genes (58): ABRACL ADIPOR1 ADK ATRAID ATXN7L3B BTF3 CNN3 COX14 DDX39A EEF1G EIF3M EMC6 EMP3 F11R FRAT2 GLO1 GPAT4 GSX1 HDGF HIGD1A HOXB13 HSP90AA1 IDH3B KCNQ3 KDM1A KIF2B L1CAM LAD1 LOXL3 NDUFS5 NFIL3 PCGF1 PFDN1 PGM2 PINK1 PLAAT3 PLAC8 PMP22 PPA1 RBM39 RBP1 RPL10 RPL15 RPL36 RPLP1 SCP2 SIX3 SON SPOCK2 TMEM147 TMEM9B TONSL TXNL4A UBC UQCRC1 VASP VDAC1 YWHAH
Column: pnas.2322203121.sd15.xlsx-Sheet1-Unnamed_255

Paper: PMC11252802 (part 11 of 16)
